Source: Rummagene, which extracts columns of genes from supplementary tables. Genes are given as human symbols even where the study used another organism, and not in the table's order.

Genes (354): ELOVL6, MEIS1, STC2, GJA1, CITED2, THAP12, TPM3, EIF4E, SLC71A1, CTBP2, PALS1, NUTF2, PHLDA1, MYEF2, UST, NBEA, TEX2, COL19A1, MECOM, TWF1, MAML2, AGO2, SYT1, HMGN5, ZNF516, ANKRD10, ZNF281, THBS1, ERBIN, TAOK3, ALX1, SUZ12, DDX3X, LRCH1, IGF1, EYA4, SEC62, METRNL, VEGFA, SNX2, FBXO33, HCN1, MEOX2, CREB5, HDAC4, HOXA3, RNGTT, PTPRS, POTEI, ATP6V1B2, ARPC1A, SP2, CBX8, SLC39A9, ANKIB1, PAX7, ADGRA3, HIVEP2, TBP, MMD, PLEKHA1, SLC39A10, XPO6, TNPO1, MPP7, CLCN3, LRATD1, MXD1, KCND3, POTEG, PTMA, DLG1, CD164, PDCD10, DLG2, USP33, MARCKS, RNF150, NEXMIF, SOX6, STAG2, RNF38, SLC10A7, ZNF652, AZIN1, MYLK, G3BP2, ZZZ3, PRKACB, ARID2, SLC25A36, YWHAZ, MAN1C1, NALF1, HS3ST3B1, ZNF827, ARHGAP21, MON2, ELF1, KTN1, NR4A2, MIPOL1, PICALM, SFMBT2, SRSF1, PTBP1, TMSB4Y, CNN3, NRCAM, CCDC85C, ADPGK, SPTLC3, RARB, PDE7A, ATXN2, GPR137C, CABLES2, VGLL4, EPB41L4B, CCND2, HMGN3, UBE2H, DDX3Y, WBP1L, TIMP3, GDAP1L1, SKIDA1, PDHA1, DDX17, ALKAL2, WDR48, CTNND2, SLC38A2, STK39, RASA1, RYBP, PDGFA, SH3GL1, CLTC, ETS1, KLF4, GNAQ, PTPRG, ANP32E, AKAP13, CPED1, SFPQ, CBL, ARK2C, EIF5A2, NSD3, HNRNPA3, SLC30A9, HSPD1, ATG3, RAP1B, WDR1, EIF1AX, BCL7A, FRS2, PTGR3, YWHAB, ABCA1, CCND1, GPR85, NUCLEOLIN, TBC1D15, GCLC, ZC2HC1C, PTPN1, NRP1, NDFIP2, PPP4R2, CTTNBP2NL, ROR1, RSBN1L, PAX6, TMEM243, ADAMTS3, PTPRD, SYNCRIP, SLC25A25, PHLDA2, FUBP1, ASPH, CALM2, SLC45A4, ZMYND11, ARHGEF3, PDIK1L, KPNB1, CLOCK, BMPR1B, NOL4L, ATF2, SNAI2, DDX5, PDCD4, KALRN, VEZF1, TTC7B, H3-3B, RSBN1, BACH2, HDGFL3, GFRA1, NFATC3, MAPK1, SMIM14, HNRNPK, BTAF1, IL1RAPL1, PPP2R5A, EPC1, RAPGEF2, AP1G1, PPP4R3B, MCTP1, RORA, E2F5, EFNB2, HYCC1, ZFP36L1, HSPE1, NFAT5, UNC50, SGIP1, CERT1, RSPO3, AP3D1, MAP3K1, CALM1, GLCCI1, NAB1, RSF1, NR4A3, SEC63, ZNF800, NET1, YES1, HIPK3, MTSS1, WASL, RAB5A, DONSON, ARCN1, ACTB, HSP90B1, FAM91A1, SCML2, RRBP1, TCF7L2, GLIS2, FOXP1, TGFBR3, HECW1, KAT6A, LCOR, ATP6V1A, XKR4, TMSB4X, MSANTD2, RNF44, DHX15, DNMT3A, GTF2B, POTEM, MIER1, HAND2, PFN2, YWHAQ, EML4, TOMM70, PPP2R2D, ZFHX4, G3BP1, ATXN7L1, FNBP1L, CPEB1, KIF2A, EIF4E3, FNDC3A, ZNF236, MGAT4A, ITGB1BP1, ZNF217, ZFP36L2, VMP1, SPRED1, FZD7, ASXL3, THRB, DBNL, ARFIP1, SMG7, KDELR2, PAX3, ZNF148, MTHFD2, AKAP11, FBXW7, FGFR3, TNKS2, CAMK4, SEMA6D, SMARCB1, GPR158, H3-5, CCZ1B, SRI, TRPS1, UTRN, PGRMC1, DSE, SLC44A1, SYT14, SULF1, KMT2E, PLPPR4, MAB21L1, SLC5A3, GLCE, DICER1, GNB4, JARID2, CRIM1, UBR5, CCZ1, NAMPT, PTPN4, TMCC1, TRIM2, MAGI2, ASH1L, CASK, FNDC3B, CORO1C, TGIF1, BDNF, LEF1, SNAP25, MATR3, VAMP4, RBMXL1, NPAS3, ZMYND8, MNT, SPEG, KAT6B, BICD1, CREM, HNRNPU, PLAG1, RNF111
Column: 40104_2021_579_MOESM9_ESM.xlsx-TargetScan-Ortholog_of_target_gene
Caption: (TargetScan, miRDB, and miRTarBase) were employed to identify the candidate targets of miR-206 (Table **S8**)  Additional file 9: Table S8. Predicted target genes of gga-miR-206

Genes (647): PTPN2, MXD4, ABCC4, OCA2, NXT2, PSAT1, LCOR, TBP, ADRB2, UTRN, SLC25A25, NWD2, DCTN5, ARL6IP5, MAN1B1, PDSS1, NTMT2, PPP1R3B, RARB, TNPO1, ZNF652, STAM, HNRNPK, STIM2, GRIN2A, SRI, PARD6G, ARHGAP21, CLCN1, AP1AR, GPR137C, USP50, IFT20, ADAMTSL3, LRCH4, SVOPL, NUTF2, CARF, CABLES2, SLC12A4, PANK3, HIPK3, EIF4E3, SELENOF, NKD1, EIF1AY, PPP4R2, FNBP1L, HIVEP2, SYBU, NUDT6, GALNTL6, PDE7A, TBC1D14, SNX13, PDIK1L, NKAIN4, BACH2, ZNF148, KIAA0319, PPP4R3B, CCND2, SLC7A14, CISH, RETREG1, RASSF2, CCDC93, FBXL5, AQP7, FOXP3, NALF1, PLCXD1, SKIDA1, PRKACB, WDR1, NDFIP2, TMEM164, GNB5, ZNF800, FUBP1, CORIN, SOX7, GRK6, PPP1R3E, LYST, PTPRG, ATP6V0E2, CPXM2, PCNX1, CCDC85C, BCL11A, KIAA0825, EPHA8, KLHL11, MTSS1, TIMM22, TENT4A, RGL1, UBC, SAFB, PDCD4, AZIN1, MGST1, STAT4, CALN1, TRAPPC4, DAP, TMEM117, MYNN, STK39, NCOA7, SGK3, LETM1, RD3L, MAP3K15, ANKRD13C, COL19A1, FAN1, BRAF, MAP3K1, DOCK9, PICALM, RHOA, GPX7, PPM1E, AP1G2, ARV1, ZBTB46, RYBP, SEC22B, AAGAB, LRRC8D, GGA3, MICAL2, FAM91A1, LIMS2, KCNS2, CCBE1, COPB1, HIVEP3, EPHB6, AHRR, GNA14, H6PD, CIRBP, SLC39A8, H3-3B, NFATC3, YWHAQ, FAM161A, NFATC2, HTR2B, MARVELD1, CCDC88A, PATZ1, ACCSL, KCNQ3, UNC5D, SPATA13, ZNF280D, CLIP1, ZNF236, VAMP2, TMEM59, CNTN5, HSP90B1, ADGRA3, GPATCH2, CEP97, RIT2, NUCLEOLIN, DIP2B, THBS1, NFAT5, PDCD10, PHF3, ARFIP1, ADARB2, OSBPL5, ANXA2, SLC4A7, COL26A1, STARD4, DEK, SLC25A1, PTPN1, RNF150, GDAP1L1, CDKL5, YWHAB, ARHGEF3, ANAPC13, RUNX2, AUH, RBM33, CSRNP1, KCTD5, RHOJ, ELF1, NXNL2, MYEF2, SEC62, CCDC117, PDE6D, ADCY1, KCNJ13, RNF111, PGBD5, TPM3, FAM168B, PDXP, NR4A3, PITPNA, MAN1C1, QTRT2, MTHFD2, ARCN1, CDYL2, AMER2, DACH1, EVC, NOC3L, JOSD1, THAP12, ZFYVE1, LMF1, CPED1, SLC35A5, MAP3K3, DDX3X, ATP6AP2, COL17A1, RNF103, FKBP15, USP12, ELOVL6, SYT1, GMFB, DDX60, G3BP2, SEC63, HLCS, GRK5, CERT1, MAPK1, PGRMC1, DNMT3B, BCL7A, RNF38, SLC4A10, SLC19A3, TMCC1, NET1, SAPCD2, SMIM10L1, TMEM154, AKT3, PPIP5K2, GFRA1, EYA4, BICD1, SMG7, FEZF2, SMARCB1, MAX, PLPPR4, ZBTB20, XYLT1, TNRC6B, PALS1, UBE2H, KEL, LRBA, UGDH, MYRIP, BBS5, LNP1, XPO6, E2F5, BEND7, MON2, PPP2R3B, SH3PXD2B, NRP1, CCN1, RNF213, NAALADL2, MTF2, GPR12, CASK, ARPC1A, SUZ12, RHOBTB3, G2E3, HDGFL3, BEND3, FZD7, CCNG2, USP31, LMOD3, ACTB, PODN, SLC25A36, KCND1, ITSN1, CERK, ADAMTS6, KDELR2, EDN1, SS18, DACT2, XKR6, HSPA8, EIF2AK3, KIAA1958, SAXO2, EIF4E, LRIG3, TPPP, MYLK, ZIC3, ITPRIPL2, FBXO45, QPCT, DLG1, PRCC, PREX1, ANO1, SLC39A9, VPS26B, PTPRQ, PIGM, DSE, FKBP6, KLF13, MED26, TRIM2, LRATD1, FUT9, MSANTD2, GCC2, MMD, YAE1, KANK1, COPE, LRRN4, CORO1C, MEIS1, STC2, HYCC1, EPB41L4A, FGFR3, KIF2A, PAFAH1B1, SLC39A10, PIK3C2A, TMEM67, AOAH, PAFAH1B2, TRPM3, ASXL3, ZNF827, RPL35A, NRCAM, DOCK5, DNAI3, SGIP1, GUCY1A2, RNF44, GLCE, ZMYND8, PRKD3, RAP1B, INPP5K, TBC1D15, ATP6V1A, ZDHHC21, GCLC, SNX2, LARP4, SFPQ, ADAMTS3, TAOK3, RIMS4, DAAM2, SYNE3, ZMYND11, CREB5, ROR1, HNRNPU, PRIMPOL, PDE5A, MEOX2, NAB1, HNRNPA3, WBP1L, RPS6KA2, GRTP1, SALL1, SNX4, EIF2D, CHAC2, STON2, RRBP1, CABLES1, RAB5A, STAG2, ARSJ, VGLL4, GOLPH3, NMT2, GLCCI1, MMP17, RAB43, FAM162B, TMSB4X, ANKS1A, METRNL, PPP2R2D, CLTC, CPAP, MAN2C1, RAB8A, AP3D1, ELFN1, UNC119B, THRB, CAPN5, SPRED1, SPEG, TMEM86A, EIF5A, TTPA, FNDC3B, SLC35F1, ATP6V1H, TMEM163, NBEA, MPP7, HSPE1, DDX17, OSBPL6, IP6K2, KATNAL1, ANKIB1, WWP2, KLF4, IL6, APPL2, ACER2, PUS7L, SLC25A22, FRS2, CRAMP1, SPTBN1, IL13RA2, SNX5, CTTNBP2NL, CREM, TMEM243, PFN1, RNGTT, ZNF326, NAMPT, IDUA, SLC45A4, GPR17, GAK, ANP32E, CD200R1L, PDE7B, SNAP25, NRDE2, HMGN5, PTBP1, LACTBL1, DDX18, UBTD2, FBXW7, ARL14EP, MNT, TMEM68, STAP1, MED22, PPP2R5A, SAMD8, RORA, EHF, C2CD2, TMEM254, CCZ1, HSPA12A, CD47, ALKAL2, RCAN1, BNIP1, AKAP11, FAM149B1, GSTT1, NEDD9, PAK3, ZSWIM8, ATP6V1B2, RAD54B, BDNF, MGAT4A, PTPRZ1, PISD, BTAF1, BROX, TENM2, SLC38A2, SH3BGRL, HMGN3, TWF1, SGPL1, CD7, SLC30A9, MAP3K10, HMG20A, SLC44A1, VHL, FBXL14, DOK7, TBC1D24, KAT6A, RFLNA, UBXN10, GNPDA2, RBFOX1, RALGAPB, SCML2, GAS7, RTN4R, ACTN1, ARC, CBX8, SERINC3, PTMS, MAML2, PPM1G, SNAI2, PTPRB, ETS1, DHX15, TSPAN4, ZBTB43, PDZD8, ALG5, B4GALT6, SOX6, PTMA, TOMM70, RPRD1A, TCEANC2, CAP1, MIPOL1, MXD1, GUK1, YWHAZ, JCAD, NFS1, TTC7B, LGI1, DZIP1L, MITD1, SLC10A7, PLCE1, SYK, BMP6, ACTA2, MSMO1, CAPRIN1, DDX5, EPC1, MDFIC, ENPP6, ERBIN, DSTN, ABHD12, ALG12, CLOCK, NSD2, MARCKS, RAPGEF2, CPEB1, NHLRC2, SULF1, USP33, ZNRF2, ATG13, LRCH1, WDR48, ING4, IL17C, OSBPL8, BCR, TRAF5, TGIF1, SESN3, KTN1, YME1L1, MCTP1, MPDZ, GTF2B, TMEM135, DLG2, VAMP4, NOX3, RALGPS2, ZBTB41, PDPN, UPF1, NEXMIF, INCENP, RAB11B, SYT14, RASGEF1A, CDCA7L, KSR1, SGF29, GPR180, HIGD1A, HACD3, FNIP2, TMEM97, ANKDD1A, TLR5, HECW2, CLCN3, NUSAP1, CIB3, SOWAHC, MEAK7, ONECUT2, IGF2, GPD2, ADPGK, SORCS3, ARID5B, AP3S1, UBN2, FGF1, ABCB5, PIP4P2, ETV1, SLC71A2
Column: 40104_2021_579_MOESM9_ESM.xlsx-miRDB-Gene_Symbol
Caption: (TargetScan, miRDB, and miRTarBase) were employed to identify the candidate targets of miR-206 (Table **S8**)  Additional file 9: Table S8. Predicted target genes of gga-miR-206

Genes (120): ANP32E, PLAGL2, ZNF215, GJA1, HDAC4, NR4A2, UTRN, ZNF185, DLK1, QSER1, RAB5C, TBX3, RIMOC1, H3-5, C8A, BDNF, NR1H3, ABI2, VEGFA, TRIM56, WBP2, RGP1, G6PD, ANK1, MET, MATR3, PAX3, H3-3B, ARPP19, BSCL2, ESR1, GPD2, KLF13, SMAD2, CRK, COQ7, EXOSC2, ATP5F1E, CLDN12, RIMS4, STX6, PPIB, OTX2, EIF1AX, STX12, FAM216B, KCNJ2, CREB3L2, SOD1, NRP1, MRPS27, NDUFS1, VAMP2, BCL7B, PPP2R1B, TFAM, SPTLC3, PGD, TAC1, ALPI, CALM2, HSP90B1, NUP50, SMKR1, CLCN3, SALL2, TWIST1, CAPZA1, CHML, ANP32B, RNF138, TKT, NT5C1B-RDH14, ZNF79, FYB1, SOX9, TSPAN1, FGD4, ZBTB20, NT5C1B, DDX19B, CDK4, VSTM5, STAMBP, NOTCH3, CCND2, CCL2, PRR14L, TM4SF1, ZCCHC3, ACTL6A, AKT1, TWF1, KLF4, ZBED3, WEE1, SULT1B1, CERS2, FRS2, NUDT21, KRAS, HNRNPA1, PTMA, FNDC3A, SMARCB1, SERP1, SLC25A22, CCND1, LRRC59, ANXA2, IGF1R, BCL2, FSTL1, STC2, SFRP1, TOX4, MYEF2, PSMA7, NFAT5, STK35
Column: 40104_2021_579_MOESM9_ESM.xlsx-miRTarBase-Target_Gene
Caption: (TargetScan, miRDB, and miRTarBase) were employed to identify the candidate targets of miR-206 (Table **S8**)  Additional file 9: Table S8. Predicted target genes of gga-miR-206

Genes (132): ACBD6, ACSL4, PTDSS2, SCD, SOCS7, FADS1, CPNE3, NME3, CKMT1B, ALDH3A2, PCYT1A, PLEK, AGPAT2, NR1D1, HACD2, H6PD, PDK2, ZBTB20, ADIPOQ, PPT1, PLA2G6, PLEKHA3, CYP26B1, ACOT11, APOA4, MID1IP1, AGK, PDP1, ST6GALNAC3, TPH1, SGMS2, AGPAT4, TWIST1, HMGCR, AGPAT3, THRA, LPCAT1, SMPD2, SLC25A1, PIGN, CPNE1, MYLIP, TTC39B, MCAT, PTGES, PLD1, MOGAT1, BCO1, MBOAT1, ELOVL6, SOCS3, ABCA1, LCLAT1, NFYC, NPC2, TBL1XR1, INSR, SLC27A3, NFKB1, NCOA2, PLIN2, THRSP, PPARD, LBR, DAB2IP, ECI1, ADIPOR2, LPIN1, HACD3, CD24, CERT1, SP1, SREBF2, ACSL1, SPHK1, APOA1, SLC27A1, RARRES2, FASN, CBR4, ELOVL5, LPCAT2, PLA2G4F, HACD4, SEC24A, HMGCS1, SERINC1, HACD1, PRKAG2, HSD17B3, NFYB, ECI2, ST3GAL5, NDUFAB1, EPHA8, SREBF1, MECR, SCD5, ELOVL1, MED1, HADH, INSIG1, FDFT1, PIK3R5, MOXD1, RAB38, SESN2, ACSBG2, PAPSS1, NR1D2, THEM4, ACLY, ACSBG1, ACOT12, ACACA, ACOT7, HIF1A, FOXK1, SCCPDH, ACOT9, ACSM3, DDHD1, ORMDL2, LPIN2, GPAT3, CREBL2, PRKAB2, NFYA, ACBD7, OLAH, ABHD3, CKB
Column: 40104_2021_579_MOESM7_ESM.xlsx-Sheet1-lipid_biosynthetic_genes
Caption: on day 5 of MYOD1KO cells, but down-regulated in MYOD1OE cells (Fig. 2l, Table **S6**)  Additional file 7: Table S6. A list of the expression fold changes of known lipid biosynthesis genes in MYOD1KO, MYOD1NC and MYOD1OE cells. (Genes are selected from genecards database: Pathcards: Fatty Acyl-CoA Biosynthesis & Triglyceride Biosynthesis)

Genes (1345): COL6A3, DGKQ, SMC2, PKIA, CREBRF, PSTK, HPGDS, SAMSN1, SRSF1, UEVLD, GLI2, CAMK1D, TWSG1, LMOD1, NME5, SOX4, TRAF5, ADAMTS9, PTK2B, FMNL1, P4HA2, PGPEP1L, TNFRSF8, ZHX3, MANSC1, ADAMTS5, EVA1B, FA2H, RBM43, BMPR2, ASNS, CMKLR2, DGKZ, ENPP4, ART4, PLEKHA3, AMFR, RACGAP1, SQSTM1, CARD9, MTFR1, TSPAN4, RASL11B, CRABP2, PHF19, HIF1A, BNC2, RASGRF2, ZHX2, ODF1, PPEF2, HERC2, ITGAV, TNFSF8, SGK1, SHROOM3, CENPN, RWDD2B, SLC35H1, STK17A, GTSE1, PLK2, USPL1, SPON2, CLCF1, TMEM229B, SPTY2D1, SLC16A4, PRIMPOL, NECAB2, CYB561D2, RABEPK, BUB1, CFAP70, C3orf18, THBS1, CHST7, INCENP, HHIPL2, COX20, ENPP3, TMEM154, DDB2, SAMD11, LPL, INSR, CHFR, OXSM, ACVR2B, SORCS1, KCNMA1, PTX3, CA5B, CNTN3, AUTS2, PDGFB, GRM5, SALL1, MT-ND4L, PIAS1, NAP1L4, MMP23B, NSUN3, DMXL1, SLC35C1, PCSK1, RAB8A, GCH1, MT-ND6, GLDC, TBC1D9B, PCNX4, SARAF, FBXL3, ANKRD9, MAN2A1, UPF2, CABP2, LRP1, PRTG, ITGA11, PABIR2, AGPAT4, SCNN1A, FN3K, IL6, RXYLT1, FLT3, MYBL1, SLC25A24, PDCD6, UTRN, CERK, CD276, HBEGF, TAGLN, B3GNT3, AIFM2, CREG1, BMPER, LAMA1, JMJD7, CHAC1, HDDC2, GLRX, SLC27A4, SCEL, KIF18A, MID1IP1, ENTPD4, CDC123, DAAM2, RIN3, ACKR4, VSX1, TACC3, AGTRAP, TLR3, TENM2, TRIM63, ST6GALNAC3, FRMD4B, MAGI1, COLGALT2, SLC6A6, LPCAT2, SLC2A11, OIP5, CARD11, ACTB, YPEL1, CECR2, PAQR9, PTBP1, GCNT7, MRPS14, PLA2G4F, DNAJC12, CPNE1, PRKCZ, AGTR2, ABI1, GEM, UBXN7, DCBLD1, LHX8, FSTL3, KRT75, SFXN5, MAPK8IP2, ELAPOR1, SCG5, DPYD, LPAR5, ARHGAP10, SESN2, ASPM, CLBA1, P4HA3, SLC25A29, NLRC5, ATP8A1, TBXT, AASDHPPT, WNK2, MGP, TOLLIP, CENPM, ANK2, NDC80, TBCC, RAB36, ARRDC4, RAD21, GCNT2, RASGRP3, SCUBE2, GPR26, PRKCD, NUDT15, MDK, ZSWIM3, MT-CYB, FBXL15, CDYL, TFRC, TTC14, MIMS1, EEIG1, IFI6, MMP24, STAC3, ZNF704, ACE2, MSANTD1, UBXN10, ZNF518B, SLC25A37, TXNIP, SUN1, NDUFAF8, DACH2, CCL4, ZC3H12B, ID4, HAPLN3, PFKM, ERLEC1, COL5A1, MPL, RGS3, XRCC2, GADD45G, IL17RD, MGAT5B, FASLG, TOP2A, IYD, LYPLAL1, TIPE1, CFAP144, OAF, PCGF3, NALCN, SORBS2, COLEC11, CCNT2, ZNF395, ZNF827, DCLK1, NEFH, FGFR1, PRC1, ADCK2, PDCD4, EPHA7, HMGN1, EPS8, CDH11, DLGAP5, PCDH18, HOXC6, DLX1, QRFPR, PCMTD1, HLX, MMP2, SVIL, CDKL1, TRIM25, FZD7, RPS6KB1, TGFBI, RAVER2, PLAGL1, HJURP, JAG2, MTSS2, BCL2, SCRN1, POFUT1, IGF2, MOB3C, FOXK1, RERG, LGALS2, PRSS3, CLK4, OSGEPL1, SMPDL3A, GZF1, ATP6AP2, DNAH1, UNC13D, LRRC40, ADPRM, MAP2K6, EPM2A, ENTREP1, TMEM132B, CYP24A1, NYX, HOXB3, MAPK11, CPT1A, C4orf46, GFPT2, ARHGAP39, SPRY2, IGFBP4, SSBP2, FGL2, METTL2B, DNAAF11, PRELP, LONRF2, F2, WRAP73, ST6GALNAC5, LRRC61, CMTM7, GTF3C6, COMT, MYH10, INHBA, LMTK1, GALNT18, CKS2, SFRP2, CCDC149, PCYT1A, TNFRSF1B, DGKE, HOXA3, TNFAIP2, HMGCS2, ETS2, PAPSS1, ENKD1, DOP1B, ACSL4, TRAPPC5, HCN2, PTPRT, TIPE3, ZMYM3, FAM20C, ICOSLG, MPP3, ABHD6, ANKRD24, KCTD18, TPRKB, HHLA2, RBBP6, PTGFRN, HMGB2, DDX25, CREBL2, MBOAT1, CLN5, CCSAP, ADIPOR2, GPR176, CCNJ, FBXO43, PKIG, ACAP3, KIF3A, IVD, DACT1, PHKB, ZNF711, EFNB1, ANKRD13B, CEP170, CYP51A1, NR2E1, DEF6, FAM20B, SEC23IP, CENPF, RBM12B, FHIP1A, VSTM2L, DCSTAMP, DAP, C1R, PSD3, ERI2, UNC80, SACK1H, DLEC1, GDPD2, HSPBAP1, CD44, PTGFR, ARHGEF39, ERG, SDCBP, PECAM1, KIF2C, PSAT1, PHLDA1, BOLA1, AKAP12, L3MBTL3, NAV2, TMEM170B, RUBCN, LIN7A, POMT1, AOPEP, ATP6V0D2, RHCE, PTPRC, MAP2K1, DNAI1, RHOB, MID1, NEURL1B, TNNT1, LAMA3, PCCB, TSTD2, ANTXR1, ALKBH1, TWIST1, MOK, BBS7, GRIP1, CSRP1, SFPQ, PDGFRB, UPB1, FBXO5, PPP1R27, NABP1, THY1, PPP1R10, TOR1AIP2, RNASET2, LRRTM4, HSF2, EPHA1, RIOK1, SLC29A4, OPA3, TNFRSF1A, AOX1, UBE2C, MT-ND1, MYF6, CDYL2, ECT2, FBLIM1, TAX1BP3, FLVCR2, VSTM4, CHPF, BMP2, MT-CO2, TRERF1, ATP2B1, LAMA5, C5orf22, ADAM20, GFRA2, METRNL, RBL2, KIF21B, EDA, HYLS1, ROPN1L, GATD3, PEBP4, CISD2, NMRK2, MAP1A, TMSB4X, MAN2B2, PLPPR3, CTNNA1, SHCBP1, MB21D2, PTGS2, SLC12A2, DIXDC1, CTH, TPH1, SOX8, PSPH, CORO2B, JOSD1, TMEM37, SLC41A2, KCTD20, SLC2A14, TECTA, GAS2L3, GINS1, IL1R2, KRT80, PRR16, HOXA5, DENND2C, FSD1L, FOXF1, DEPTOR, PDIA2, MGAT3, S1PR1, PIM1, MTHFD2, SAPCD2, HOPX, HMX3, SERPINI1, HEG1, RAB31, ANKRD40, TRPM2, HEBP1, GPBP1L1, ADGRG6, XPA, EGFR, DRC10, ADGRL2, DEPDC1B, SLC41A1, AOAH, KRT14, RYBP, CRIP1, ATRN, NR2F2, SARDH, MPHOSPH8, MELTF, FAM89A, FAM219B, CLIP2, UNC119, NPTXR, ETV4, TMEM158, FAT4, SACK1B, DNASE2B, CAVIN2, HSPB7, NFKBIZ, PLK1, PKIB, NTNG2, PTCD2, FTH1, SUCLG2, ZNF407, LRRN4, NIN, CPNE3, CDK19, TRIM45, CAPN14, EAF1, SMYD3, LAMB1, S100A11, GMPR2, IQCB1, ECM2, CNPY3, ST14, VAV2, PDGFA, TNFRSF11A, MLH3, HTATSF1, ARFGEF3, MFAP5, BCO1, SEPSECS, NRXN3, ATP6V0E2, DUSP12, TOGARAM2, SH3YL1, CACFD1, OSCP1, DIPK2A, PDE4B, KPNA2, DCDC2, DNAL1, LRRC52, MALL, PTPRA, TGIF1, GATA3, IFT54, MRC1, IL22RA1, C1S, ESPL1, ZNF367, ZBTB7C, TIE1, ZFHX3, ARR3, PLCH2, PTPRQ, CFAP97D1, P2RX5, CLDN23, PKNOX2, SHISA2, SLC6A19, PLBD1, HSP90AB1, CXCL8, PHLDA3, COL1A2, LIFR, ID2, LRRC43, GGACT, SLC3A1, ZPLD1, SIPA1L1, FADS2, NCOA5, RHOJ, NUF2, PPP2R5A, NSMF, PANX3, AKAP6, SEMA3C, ALDH1A3, COL12A1, HCLS1, FAM221A, KCNK1, PARP12, GPATCH3, RUNX1, ZIC1, TMEM71, PDXP, ASPA, PHLDA2, ALB, G2E3, GLT8D1, CLRN1, ALS2CL, ITPRIP, SMARCA2, EMP1, DAGLB, F13A1, ST3GAL5, VSIG4, SGMS2, IL33R, MVD, TLR7, DISP1, ARHGEF10L, CALHM5, G0S2, RSPO3, MOGAT1, CEP70, USP13, SEC24D, RFFL, ACHE, GSC, MDM4, SMAD9, RAPGEF3, LMO1, SH2D4A, CNN2, CKB, FOXRED2, FOXM1, SELENBP1, IL1R1, WASHC1, ABCA1, MTUS1, BOK, CEP15, METTL14, CDKN2C, RFX3, TGFA, ZNF469, KAT7, RBFA, PDLIM4, GDAP1L1, ATP6V1G3, BUB1B, USP28, LCORL, RARA, GRK1, EIF5, MAD2L1BP, CEP85, IL21R, TRPC1, HSPB1, DENND5A, PATZ1, PRR14L, RGMA, PPA1, SPOPL, AURKA, UST, FGF18, CKS1B, COQ4, METTL22, ZBTB39, PLEK, PDE3B, LMBR1L, LPP, DDAH1, DIAPH3, RIMBP2, ETV1, SMARCE1, PRAG1, SCRN3, ABHD3, NBEAL2, MAN1A1, PTTG2, CGN, GP5, PALM, KIF20A, PTP4A3, ATL2, PGC, MKX, OMG, THNSL1, ANGPTL5, MAFF, OSR1, PPM1L, EN2, DMC1, BCAN, E2F7, STK17B, LRRK1, CYFIP2, HOXA4, ATG13, CP, PIGH, SLC16A3, ALX4, FOXO6, RMC1, FTL, TMEM26, FGFR2, HMMR, NUCKS1, KLHL17, TPM1, NT5DC4, TRIM13, CCNB1, CARMIL3, OASL, ME1, FNDC3A, PM20D2, EVA1C, ITPRID1, IQCH, HOXC5, AGTPBP1, MERTK, TNS4, MYLK, TXN, CDK6, LGALSL, ELAVL2, LEMD2, SPC25, TUBB1, SLC25A16, RBM24, INTS12, NPR3, ZFPM1, BBS9, FANCF, TMEM35B, TERB1, ARL11, ZHX1, INAVA, ARL6IP1, SESN3, KRT7, NRG4, PLD6, ACSF2, RHNO1, NRF1, HMGA2, VTCN1, TMEM43, PRSS35, FST, APOD, SOWAHC, SMIM18, HOGA1, TMEM171, POMGNT2, CENPH, COL14A1, SIX1, SMARCA1, TMEM268, KIF16B, PGBD5, NDRG1, OR8D4, LSS, ITGA2B, SH3GL3, CCNF, ITGB5, TSHZ2, STARD8, MT-ND3, ACTG2, DESI1, LDHB, AAMDC, PDLIM7, IGF2BP2, CELA2A, BCAS2, COLEC12, ABHD8, ASB5, IGFBP5, FHL1, PTHLH, HNRNPM, USP49, DUSP21, COXFA4, TRPC6, APCDD1L, POU3F3, MT-ND2, TMCO4, ANK1, CCNB3, PCDHGC5, SLC38A4, IGSF9B, SLCO3A1, SLC2A12, SLA, TSPAN14, YPEL5, USP54, EPS8L3, NCAPD3, CSGALNACT1, NCOR2, C1orf198, AKR1B10, TMPPE, OTULINL, IL13RA2, PLXNA2, GCSH, FGFR3, SPAG9, PELI3, TPX2, LBR, RFC1, PPP1R3C, SLC45A3, FZR1, ANKRD1, HIC1, MYC, RHO, HAPLN2, SLC1A6, FIBIN, CACNB3, PLD1, B3GNT4, PCBP2, PHLPP1, ROCK1, GNAQ, TLCD4, PRRC1, NLRC3, CACNA1D, APOA4, PDP1, INPPL1, EDN1, HTR2B, COL17A1, MTFR2, IL31RA, METAP1D, ZDHHC4, PKP2, CHST14, INTS6L, FUS, GIN1, SLC4A1, TMC3, ELMOD2, AHI1, DNAL4, TMIGD1, C1QTNF2, OLFML2B, PRPH, SYTL3, KIAA1671, FUNDC2, RAP1GAP, LAPTM4B, LCT, DENND2B, KIRREL3, SDF2, MT-CO1, PYGB, LEMD3, TNFRSF11B, GPT2, PORCN, PYY, DOK5, CAB39L, ELN, SPSB4, LYRM2, GPR68, GRID2IP, NR1H4, BCL2L11, SERPINE2, ATXN1, FOSB, CTSC, TECPR1, RAPGEF5, METTL25, ZFHX4, BNC1, TNFRSF21, MYOCD, WASF1, MFAP2, GNB1L, SERINC2, CCNYL1, ACADSB, HESX1, BDKRB2, TOR3A, AVL9, SIK1, BORA, ARHGAP11B, PCTP, AEBP1, HGSNAT, TNFAIP6, GLIS1, CLYBL, MAPKAPK3, EPN2, TUBB4B, MALRD1, LYSMD3, DPT, KCNS1, ZBTB38, ZNF518A, DYSF, SGO1, ZC3HAV1, NSUN7, FGG, RPS6KA2, MAST3, LDLRAP1, SYAP1, CDKN1A, MYL9, TLCD2, CPE, CCNG1, CALR3, CAPN9, TERF1, SLC40A1, ANKRD2, GADD45A, CYP2R1, MT-ATP6, MAFK, SHROOM2, CHAF1B, SOCS4, ANLN, LHX6, ANKS1B, GALNT16, YIPF6, CMTR2, ARL6, MAN1C1, BST1, SLC5A12, LMOD3, AP3M2, GLG1, ATP9A, NMNAT3, ADD1, TMEM9, NUSAP1, APBA2, GALNT17, ADD2, MT-ND4, GRK7, ARHGAP28, LMCD1, KIF18B, NCF4, TBC1D15, CELF2, TPPP2, TTPAL, TMA16, MOXD1, SLC67A1, SLC6A4, MAP3K3, C6orf62, CARS1, FBXL4, GYPC, COL4A1, KRT13, CMC2, ST6GALNAC2, KRT17, CPZ, PFKFB3, CAPN2, TMEM39A, ISM1, PRDM10, CKAP2, PPFIBP2, EPHX2, LRRC23, CYP26B1, NEDD9, ACKR3, JAK2, DAB2, CIDEC, GP1BB, RCBTB1, HES4, KIF27, CDC42EP4, BCL11B, SIX2, DBH, RARB, ADAMTSL2, PBK, SLC12A4, CLK1, DLX3, TM4SF18, CPD, NRARP, SLC17A5, CARMIL2, LPXN, TTR, DLGAP3, TRPC7, AMY1A, FAM114A1, TDRP, ADAMTSL1, APLF, NCAM1, TADA2A, KIF11, LTN1, PRPH2, SLC16A9, C15orf62, PRR5L, GJC2, TGFB1I1, PRICKLE2, MDFI, VGLL3, PHOSPHO2, HSPB9, LYVE1, PECR, SEMA3D, GINS2, CSRP2, MATK, HES1, DEPDC1, KLHDC8B, GABARAPL1, AGRN, NR3C2, ITIH2, ANO1, HYAL1, GPSM2, GOLIM4, PSAP, GBX2, C7orf25, CEP55, PDZRN3, HACD1, ALK, COL1A1, CWH43, NRBP1, GRM4, PIF1, MT-ATP8, CKAP5, GADD45B, SANBR, TRIM59, GDF3, ERN1, APOC3, AKR1A1, MT-CO3, GIPC2, JMY, GOLGA4, DIO2, LZTS1, ST8SIA4, SLC48A1, FDPS, RWDD3, CORO1C, TNFRSF6B, SUCO, NRSN1, FOXC1, IRF8, FAP, TMEM132E, EPAS1, NUAK1, TPM4, CISH, PKN1, BATF3, SLC16A13, FTO, CDCA3, VIPR2, TSC22D4, TACC1, KIF23, NKX3-2, DNAJB5, BCL2L14, JAK1, RPL22L1, ABCB1, CENPW, RELN, SFT2D3, SDC4, DSEL, CDC20, MAP1LC3A, EXOSC7, S100A4, FLRT3, PPP1R13B, MCF2, EIF2AK3, NDUFAF1, PTDSS2, MPP2, CDH17, SPATA22, RBP7, MT-ND5, CD247, TCEANC, RYR3, CERT1, CCNE2, TMEM130, SLIT1, ROBO1, EFNB2, SFRP4, CAMKMT, CHADL, JADE2, COL8A1, PRR5, DBN1, LIPG, RAB21, B4GALNT3, MAP3K9, RNF26, FBXO32, KRT23, CKAP2L, SLC2A6, CENPC, PPP1R12B, AFF1, RPE65, ID3, NME3, GPR149, IMMP1L, ADAMTS14, KIF26B, PASK, CFAP45, EXTL2, ABCB10, STK4, ENTREP2, TTBK1, EXOC4, ETV5, PIGN, GABRG3, PTGES, OSTM1, PRMT8, PDGFD, SALL4, UBE3D, BSN, CD226, CHMP1B, TRAFD1, SEC24A, JPH1, TMEM278, RGMB, IKBKB, ABCC6, VDAC1, HTR2C, LRRTM3, SLC35E4, VASN, TELO2, ANKDD1A, EXD3, NEK2, SYT11, SERINC1, ST18, BDNF, INO80D, GAB3, C1QTNF12, DCBLD2, LDB2, TTK, SOBP, RASSF1, IRAG2, NDFIP2, DRC3, FHL5
Column: 40104_2021_579_MOESM5_ESM.xlsx-DEGs_between_NC_day_0_VS_day_5-Unnamed_1
Caption: of differentiation of MYOD1OE, MYOD1NC, and MYOD1KO cells compared to day 0, respectively (Table **S4**)  Additional file 5: Table S4. List of all DEGs before (day 0) and after adipogenic differentiation (day 5) in MYOD1KO, MYOD1NC and MYOD1OE cells

Paper: PMC8101123 (part 1 of 3)
